Paper: PMC11469962 (part 2 of 3)
Source: Rummagene, which extracts columns of genes from supplementary tables. Genes are given as human symbols even where the study used another organism, and not in the table's order.

Column: 41556_2024_1487_MOESM4_ESM.xlsx-S3_Human_gastruloid_72hrs-gene; 41556_2024_1487_MOESM5_ESM.xlsx-S3_Human_gastruloid_72hrs-gene
Genes (2052): AACS, ABCA1, ABCE1, ABCG1, ABHD12, ABLIM1, ABRACL, ACAT2, ACBD3, ACSL3, ACSL4, ACSS3, ACTB, ACTC1, ACTL6A, ACTN1, ACTN4, ACTR3, ADA, ADAMTS1, ADAMTS12, ADAMTS19, ADAMTS6, ADCY1, ADD3, ADGRA3, ADGRG6, ADGRL2, ADGRL3, ADGRV1, ADISSP, ADPGK, ADRA2C, AEBP1, AFAP1L2, AFDN, AGL, AGO1, AGO2, AGPAT5, AGR2, AGRN, AHCY, AHCYL1, AHNAK, AIF1, AIG1, AIRIM, AJAP1, AK6, AKAP12, ALCAM, ALDH18A1, ALDH1A2, ALDH2, ALKBH7, ALPK2, ALPL, ALX1, AMBP, AMD1, AMIGO2, AMOT, AMOTL2, ANGPT2, ANK3, ANKRD12, ANOS1, ANP32A, ANP32E, ANTXR2, ANXA2, ANXA6, AP1S2, AP2S1, APCDD1, APELA, APIP, APLNR, APLP2, APMAP, APOA1, APOA2, APOC1, APOE, APOO, APP, ARCN1, ARF1, ARF3, ARG2, ARGLU1, ARHGAP10, ARHGAP11A, ARHGAP24, ARHGAP28, ARHGAP29, ARHGAP35, ARHGEF26, ARID1A, ARID3B, ARL2, ARL2BP, ARL4A, ARL4C, ARL4D, ARL5B, ARL6IP1, ARMC3, ARMCX2, ARMCX6, ARMH4, ARPC2, ARPC5L, ARRDC3, ARSL, ART5, ASAH1, ASCC3, ASF1A, ASPH, ASRGL1, ASS1, ASTN2, ATAD2, ATF7IP, ATF7IP2, ATIC, ATRX, AUTS2, AXIN2, AZIN1, B2M, B3GALNT2, B4GALT1, B4GALT4, BAALC, BACE2, BACH1, BAMBI, BASP1, BAZ1A, BAZ2B, BBLN, BCAM, BCAP31, BCCIP, BCL9, BCLAF1, BCLAF3, BCR, BEX1, BEX5, BGN, BICC1, BICD1, BIRC5, BLTP1, BLTP2, BMP4, BMP5, BMP6, BMP7, BNC2, BOC, BOD1, BOLA3, BRCA1, BRD2, BRI3, BRI3BP, BRIX1, BRK1, BSCL2, BSG, BST2, BTG1, BTG2, BTG3, BZW1, C12orf75, C14orf119, C17orf58, C18orf54, C1GALT1, C1QBP, C1QTNF4, C1orf21, C3orf52, CA4, CAAP1, CABIN1, CACHD1, CACYBP, CADM1, CALD1, CALM1, CALR, CALU, CAMK2D, CAMKK2, CAMLG, CANX, CAP2, CAPN1, CAPN7, CAPN9, CARHSP1, CASK, CASP6, CASTOR2, CBFA2T2, CBLB, CBR1, CCBE1, CCKBR, CCT2, CCT5, CCT6A, CD151, CD164, CD24, CD276, CD2AP, CD302, CD320, CD44, CD59, CD63, CD74, CD81, CD9, CD99, CDC50A, CDH11, CDH2, CDH3, CDH4, CDH6, CDH7, CDV3, CDX1, CDX2, CELF1, CELF2, CEMIP2, CEP126, CER1, CERT1, CETN2, CFAP126, CFAP298, CFAP45, CFC1, CFD, CFDP1, CFTR, CGA, CGNL1, CHAF1A, CHCHD10, CHCHD2, CHCHD3, CHCHD7, CHD1, CHD2, CHD3, CHD4, CHD9, CHEK1, CHIC1, CHIC2, CHID1, CHP1, CHPF, CHRD, CHST12, CHST14, CIB1, CIB2, CIMAP3, CIP2A, CIRBP, CIRSR, CITED1, CITED2, CLCN5, CLDN10, CLDN11, CLDN6, CLEC11A, CLGN, CLIC1, CLINT1, CLIP3, CLPTM1L, CLSPN, CLTC, CLXN, CMSS1, CMTM6, CMTM8, CNBP, CNKSR3, CNMD, CNN2, CNN3, CNPY2, CNPY3, CNTFR, CNTNAP2, COL11A1, COL13A1, COL14A1, COL18A1, COL1A1, COL1A2, COL27A1, COL2A1, COL3A1, COL4A1, COL4A2, COL4A5, COL4A6, COL5A1, COL5A2, COL6A1, COL6A2, COL6A3, COL9A1, COL9A2, COLEC12, COMMD6, COPA, COPB2, CORO1C, COTL1, COX7B, CPA1, CPD, CPE, CPNE8, CRABP1, CRABP2, CRB2, CREB3L1, CREB3L2, CREG1, CRELD2, CRIP2, CRMP1, CRYM, CSNK2A2, CSPP1, CSRP2, CST1, CST3, CSTB, CSTPP1, CTNNB1, CTPS1, CTSB, CTSC, CTSD, CTSL, CTSV, CTSZ, CTTN, CTTNBP2, CTXN1, CUEDC1, CXADR, CXCR4, CXXC4, CXXC5, CYB5A, CYB5D1, CYBA, CYCS, CYP1B1, CYP26A1, CYP27A1, CYP51A1, CYTH2, CYYR1, DAAM1, DAB1, DAB2, DACH1, DACT3, DAG1, DAND5, DAPK1, DBF4, DBI, DBNDD2, DCP2, DCTN3, DCUN1D1, DCXR, DDHD1, DDIT4, DDOST, DDR2, DDT, DDX1, DDX17, DDX18, DDX21, DDX39A, DDX39B, DDX3X, DDX46, DDX6, DEFA5, DEK, DENND11, DENND2B, DENND4C, DES, DESI2, DGCR2, DGKH, DGKZ, DHCR24, DHRS3, DHX33, DIO2, DIPK2A, DKC1, DKK1, DLC1, DLG1, DLGAP5, DLK1, DLL1, DLL3, DMD, DMKN, DNAAF2, DNAH5, DNAI3, DNAJA1, DNAJB11, DNAJC10, DNAJC15, DNAJC3, DNALI1, DNM1, DNMT1, DOCK11, DPF3, DPY19L1, DPYSL3, DRAM2, DRAXIN, DSC2, DSG2, DSP, DST, DSTN, DTWD1, DTWD2, DUSP5, DUSP6, DUT, DYNC2I2, DYNLL2, DYNLT1, DYNLT5, DYRK3, E2F7, E2F8, EBNA1BP2, ECE1, ECHDC1, ECI2, ECRG4, ECT2, EEF1A1, EEF1E1, EEF1G, EEF2, EFEMP2, EFHC1, EFHD2, EFNA4, EFNA5, EFNB1, EFNB2, EFNB3, EGFL7, EGFLAM, EGR1, EIF1AX, EIF2S1, EIF3A, EIF3B, EIF3E, EIF3F, EIF3J, EIF3L, EIF4A2, EIF4A3, EIF4G1, EIF4G3, EIF5, EIF5A, EIF5B, ELAPOR2, ELL2, EMC1, EMC10, EMILIN1, EML4, EMP2, EMP3, ENAH, ENC1, ENDOG, ENKUR, ENO1, ENPP1, ENPP2, ENTPD4, EOGT, EPB41, EPB41L3, EPCAM, EPHA4, EPHB1, EPHB2, EPHX1, ERBB2, ERCC1, ERG28, ERGIC1, ERGIC3, ERLEC1, ERLIN2, ERP29, ERRFI1, ESF1, ESRP1, ESYT1, ETF1, ETS2, ETV1, ETV4, ETV5, EVA1B, EVI5, EXOSC5, EXOSC7, EXT2, EXTL3, EYA1, EZR, F11R, FABP5, FADS2, FAM107B, FAM114A1, FAM13A, FAM174B, FAM184A, FAM219A, FAM222A, FAM229B, FAM234A, FAM241B, FAM3C, FAM89A, FARP1, FASN, FBLIM1, FBLN1, FBLN2, FBN2, FBXW4, FDPS, FDX1, FGF10, FGF13, FGF17, FGF18, FGF2, FGF3, FGF8, FGFBP3, FGFR1, FGFR2, FGFR4, FHAD1, FHDC1, FHL1, FHL3, FHOD3, FIGN, FILIP1L, FJX1, FKBP10, FKBP11, FKBP14, FKBP1A, FKBP4, FKBP7, FLNA, FLRT2, FLRT3, FLVCR1, FMNL2, FN1, FNBP1L, FNDC3A, FNDC3B, FNDC5, FNIP2, FOLR1, FOXA1, FOXA2, FOXB1, FOXC1, FOXC2, FOXD1, FOXD2, FOXH1, FOXJ1, FOXP1, FRAS1, FREM2, FRMD6, FRZB, FSCN1, FST, FSTL1, FTH1, FTL, FUCA2, FURIN, FUT8, FXYD6, FZD10, FZD7, G3BP1, G3BP2, GAA, GABARAP, GABBR1, GABRA2, GABRB2, GABRB3, GAD1, GADD45G, GAL, GAL3ST1, GALNT1, GALNT10, GALNT7, GANAB, GAS1, GASK1B, GATA3, GATA6, GATAD2A, GBX2, GCAT, GCC2, GCFC2, GCHFR, GCLC, GCLM, GCSH, GDE1, GDF11, GDNF, GFPT1, GFPT2, GGCX, GGH, GJA1, GLDC, GLG1, GLIPR1, GLMP, GLS, GLTP, GLUL, GM2A, GMDS, GMNN, GMPR, GMPS, GNAI1, GNAL, GNAS, GNB4, GNG11, GNG4, GNL2, GNL3, GNPNAT1, GNPTAB, GOLGA4, GOLGA7, GOLGB1, GOLIM4, GOLM1, GOLM2, GOLPH3, GORASP2, GPAA1, GPATCH4, GPC3, GPC4, GPC6, GPM6B, GPR155, GPRC5C, GPX2, GPX3, GPX7, GPX8, GREB1, GREB1L, GREM1, GRK3, GRN, GRPEL1, GRWD1, GSE1, GSN, GSPT1, GSTM3, GSTO1, GSTP1, GSTT2B, GSTZ1, GTF2A1, GTF2I, GTF3A, GTF3C4, GTPBP3, GTPBP4, GUCY1A1, GXYLT1, GYPC, H1-0, H2AX, H2AZ1, H3-3B, HACD2, HAND1, HAND2, HAPLN1, HAPLN3, HAS2, HCFC1, HDDC2, HDLBP, HELLS, HEPH, HERC2, HERC5, HES1, HES4, HES6, HES7, HEXA, HEXIM1, HEY1, HIGD1A, HIP1, HIPK1, HIPK2, HLA-A, HLA-B, HLA-C, HM13, HMCN1, HNMT, HNRNPA2B1, HNRNPA3, HNRNPAB, HNRNPC, HNRNPD, HNRNPF, HNRNPH3, HNRNPL, HNRNPM, HNRNPU, HOXA1, HOXA2, HOXA3, HOXA5, HOXA7, HOXB1, HOXB2, HOXB3, HOXB4, HOXB5, HOXB6, HOXB8, HOXB9, HOXC4, HOXC6, HOXC8, HOXD1, HOXD3, HOXD4, HRAS, HS6ST1, HS6ST2, HSD17B11, HSD17B7, HSDL2, HTRA1, HVCN1, HYAL2, HYCC1, HYOU1, IARS1, IBTK, ICMT, ID1, ID2, ID3, ID4, IDE, IDI1, IDS, IER2, IER3, IER5L, IFI16, IFI27L2, IFITM2, IFITM3, IFT22, IFT57, IFTAP, IGBP1, IGDCC3, IGF2, IGF2BP1, IGF2R, IGSF1, IGSF3, IGSF9, IKBIP, IL13RA1, IL17RD, IL18, IL37, IL6ST, ILF3, IMMP1L, IMPDH1, ING4, IP6K2, IQGAP1, IQGAP2, IRF2BP2, IRX2, IRX3, ISG15, ISM1, ISYNA1, ITGA6, ITGB1, ITGB5, ITGB8, ITM2A, ITM2B, ITM2C, ITPR1, ITPRID2, JADE1, JADE2, JAKMIP2, JAM3, JARID2, JCAD, JPT1, JPT2, JUP, KCNG1, KCNS3, KDELR1, KDELR2, KDM4B, KDM5B, KDM6B, KDR, KDSR, KHDRBS3, KIAA1217, KIRREL1, KLF13, KLF3, KLHL23, KLHL24, KLHL4, KMT2A, KNOP1, KRT18, KRT19, KRT8, KRTCAP2, KYNU, L1TD1, LAMA1, LAMA5, LAMB1, LAMC1, LAMC2, LAMP1, LAMP5, LAPTM4B, LBH, LDAF1, LDHA, LDLRAD3, LEF1, LEPROT, LFNG, LGALS8, LGALSL, LGMN, LGR4, LHFPL2, LHFPL6, LHX1, LIMCH1, LIMD2, LIMS1, LIN28A, LIN28B, LITAF, LIX1, LMAN1, LMAN2, LMBR1, LMNB1, LMNB2, LMO4, LMO7, LNPEP, LONRF1, LPCAT1, LPCAT2, LPIN2, LPP, LRAT, LRBA, LRCH1, LRIG1, LRIG3, LRMDA, LRP1, LRP10, LRP1B, LRP5, LRP8, LRPAP1, LRRC1, LRRC42, LRRC4C, LRRC75A, LRRC8D, LRRFIP1, LRRIQ1, LRRTM1, LSAMP, LSM14A, LSM3, LSM7, LSR, LTBP1, LTBP4, LTV1, LUM, LY6G6D, LYAR, LYPD6B, LYSMD2, MACROH2A1, MACROH2A2, MAD2L1, MAFG, MAGED1, MAGI1, MAGOHB, MAGT1, MAL2, MAML3, MAN1A2, MAN2A1, MANBA, MANF, MAP1B, MAP7, MAP9, MAPK10, MAPK1IP1L, MAPRE2, MARVELD2, MAX, MBOAT7, MCC, MCFD2, MCM10, MCM3, MCM4, MCM6, MCM7, MCOLN3, MDFI, MDK, MDM2, MDN1, MED1, MED13L, MEIS1, MEIS2, MEIS3, MEOX1, MESD, MESP1, MESP2, MEST, METAP1, METRN, MFAP2, MFAP4, MFGE8, MFHAS1, MGA, MGST1, MGST2, MGST3, MICOS10, MID1, MID1IP1, MIER1, MIF, MIMS2, MINDY2, MIXL1, MLEC, MLF1, MLLT1, MLLT11, MLLT3, MLXIP, MME, MMP14, MMP15, MMP2, MMP24OS, MN1, MNX1, MOB3B, MOGS, MOK, MORC4, MORN2, MPC2, MPHOSPH10, MPZL1, MRC2, MRPL12, MRPL13, MRPL15, MRPL17, MRPL3, MRPL30, MRPL4, MRPL42, MRPL51, MRPS15, MRPS6, MRS2, MRTO4, MSGN1, MSH6, MSI2, MSN, MSX1, MSX2, MT1X, MTAP, MTDH, MTHFD2, MTIF3, MTNAP1, MTSS1, MUC12, MVB12A, MXD4, MXRA8, MYADM, MYBL1, MYC, MYCN, MYDGF, MYEF2, MYL12A, MYL4, MYL6, MYL9, MYO10, MYO1B, MYO6, MYOF, MZT1, N4BP2, N4BP2L2, NAA15, NAA30, NAALAD2, NAE1, NAGA, NAMPT, NARS1, NASP, NAV1, NAV2, NBAS, NCALD, NCAM1, NCLN, NCOA1, NCOA4, NCS1, NCSTN, NDC80, NDFIP2, NDUFA12, NDUFA6, NDUFAF8, NECTIN1, NECTIN2, NEDD9, NEFM, NEK2, NELL2, NEO1, NES, NET1, NETO2, NEU1, NEXN, NFAT5, NFE2L1, NFE2L2, NFIA, NHERF1, NHS, NICOL1, NID2, NIFK, NIN, NINJ1, NIP7, NIPA2, NKAIN4, NKD1, NKX1-2, NLRP2, NME1, NMU, NNAT, NNT, NOC3L, NODAL, NOL7, NOLC1, NOP16, NOP2, NOP53, NOP56, NOP58, NOTCH1, NOTCH2, NOTO, NOVA1, NPC2, NPEPPS, NPHP1, NPM3, NPNT, NPTN, NPTX2, NPY, NQO1, NR2F1, NR2F2, NR2F6, NR3C1, NR6A1, NRARP, NREP, NRIP1, NRP1, NRP2, NTM, NTMT1, NTN1, NTS, NUAK1, NUCB2, NUCKS1, NUCLEOLIN, NUDCD1, NUDT11, NUDT15, NUDT16L1, NUDT4, NUDT9, NUP210, NXN, OCIAD2, OCRL, ODC1, ODF2L, OFD1, OLFM1, OLFM3, OLFML3, OSTM1, P3H1, P3H2, P3H3, P3H4, P4HA1, P4HB, PA2G4, PABPC1, PAICS, PAIP2B, PAK1IP1, PAK2, PALM2AKAP2, PAM, PAM16, PAPPA, PAPSS1, PARP1, PAWR, PAX2, PAX3, PBDC1, PBX1, PBX3, PCBD1, PCBP2, PCBP4, PCDH17, PCDH19, PCDH7, PCDH8, PCDHGB6, PCID2, PCLAF, PCMTD1, PCNA, PCOLCE, PCOLCE2, PCP4, PCSK5, PCYOX1, PDCD5, PDE10A, PDE3A, PDE4DIP, PDE5A, PDGFRA, PDGFRB, PDIA3, PDIA4, PDIA6, PDLIM1, PDPN, PDS5A, PDZD8, PDZRN3, PEAK1, PEG10, PELI1, PERP, PFDN5, PFN2, PGM1, PGP, PGRMC1, PGRMC2, PHF5A, PHGDH, PHKB, PHLDA2, PHLDB2, PHLPP1, PIK3C2A, PIK3R1, PIMREG, PINX1, PIP5K1B, PIR, PITPNA, PJA2, PKIB, PKIG, PKM, PKNOX1, PKP2, PLAGL1, PLAGL2, PLBD1, PLCB4, PLCG2, PLCH1, PLD3, PLEKHA1, PLEKHA5, PLIN2, PLP1, PLPP3, PLPP5, PLPPR1, PLSCR5, PLTP, PLXDC2, PLXNA2, PLXNB1, PLXND1, PMEL, PMEPA1, PMP22, PNISR, PNN, PNO1, PNP, PNPT1, PNRC1, PODXL, POGLUT2, POLE3, POLR1G, POLR2H, POLR2L, POLR3K, POMP, PON2, POU2F1, PPA1, PPAT, PPDPF, PPIB, PPID, PPIF, PPIL6, PPM1K, PPP1R14B, PPP1R14C, PPP1R17, PPP1R1A, PPP1R9A, PPP2R5C, PPP3CA, PPP6R2, PPT1, PRC1, PRCP, PRDX1, PRDX3, PRDX4, PRELID1, PREX1, PRICKLE1, PRICKLE2, PRIMA1, PRKAB2, PRKAR2B, PRKCSH, PRKDC, PRKX, PRL, PRMT1, PRMT5, PROM1, PROX1, PRPF40A, PRRX1, PRRX2, PRSS1, PRSS2, PRSS23, PRSS8, PRTG, PRXL2A, PSAP, PSAT1, PSIP1, PSMA7, PSMB10, PSMB5, PSMD12, PSME1, PSMG1, PSTPIP1, PTBP1, PTBP3, PTCH1, PTGES3, PTGFRN, PTGIS, PTH1R, PTK7, PTMA, PTN, PTP4A2, PTPDC1, PTPN13, PTPN14, PTPRF, PTPRM, PTPRZ1, PTRHD1, PUM3, PXDN, PYURF, QDPR, QKI, QPRT, QSOX1, RAB11A, RAB13, RAB25, RAB30, RAB3B, RAB3IP, RAB7A, RAC3, RACK1, RAD54B, RAI14, RALA, RALGPS2, RAMP2, RAN, RANBP1, RAP1B, RAP2B, RARB, RARG, RARRES2, RARS2, RASSF9, RBFOX2, RBM20, RBM3, RBM33, RBM47, RBM5, RBM7, RBP1, RBPMS, RCAN3, RCC2, RCN1, RCN2, RDH10, REEP5, RELL1, RELN, RERE, RESF1, REST, RETREG1, REXO2, RFTN1, RFX3, RGS10, RGS4, RGS5, RHOB, RHOBTB1, RHOBTB3, RHOC, RHOH, RHOU, RIF1, RILPL2, RIOK1, RIPPLY1, RIPPLY2, RNASE1, RNASET2, RND3, RNF145, RNF181, RNF213, RNF220, RNF24, ROCK2, ROR2, RRBP1, RRM2, RRP15, RRP1B, RRP9, RRS1, RSL1D1, RSPH1, RSPO3, RTKN2, RTN3, RTN4, RUFY3, RUNX1T1, RUVBL1, RYBP, S1PR3, SACS, SAE1, SALL1, SALL2, SALL3, SALL4, SAMD3, SASH1, SAT1, SAT2, SATB1, SAXO6, SBDS, SBNO1, SC5D, SCAPER, SCD, SCD5, SCG3, SCG5, SCGB1A1, SCML2, SDC1, SDC2, SDCBP, SDF2L1, SDF4, SEC11C, SEC22B, SEC24D, SEC61A1, SEC61G, SELENOI, SELENOM, SELENOP, SELENOS, SELENOW, SEMA3A, SEMA3D, SEMA3E, SEMA4D, SEMA5A, SEMA6A, SEMA6D, SEPTIN10, SEPTIN11, SEPTIN7, SEPTIN9, SERINC1, SERINC3, SERINC5, SERPINB1, SERPINE2, SERPINF1, SERPING1, SERPINH1, SERTAD3, SERTM2, SESN3, SET, SEZ6L, SFPQ, SFRP1, SFRP2, SGCB, SH2B3, SH3BGRL, SH3BGRL3, SH3BP5, SH3D19, SH3KBP1, SH3PXD2A, SHC1, SHISAL2B, SHROOM2, SHROOM3, SHTN1, SIL1, SIMC1, SINHCAF, SIPA1L1, SIPA1L2, SIRAL2, SIVA1, SIX1, SIX4, SKA1, SKAP1, SKAP2, SKIL, SLC12A2, SLC16A2, SLC1A1, SLC1A5, SLC20A1, SLC20A2, SLC25A13, SLC25A24, SLC25A33, SLC25A37, SLC25A6, SLC29A1, SLC2A1, SLC2A3, SLC31A1, SLC35F1, SLC35F5, SLC35F6, SLC37A4, SLC38A10, SLC38A2, SLC39A7, SLC39A8, SLC3A2, SLC44A1, SLC5A3, SLC6A6, SLC7A11, SLC7A2, SLC7A8, SLC8A1, SLC9D1, SLIRP, SLIT2, SLIT3, SMAGP, SMARCA5, SMIM26, SMIM3, SMIM30, SMPD4, SNAI2, SNCG, SND1, SNRPA1, SNRPB, SNRPD1, SNRPG, SNRPN, SORL1, SORT1, SOWAHC, SOX11, SOX2, SOX4, SOX6, SOX9, SP5, SP8, SPAG1, SPARC, SPARCL1, SPART, SPAST, SPATS2L, SPCS3, SPDL1, SPG7, SPHK2, SPIN4, SPINT1, SPINT2, SPMIP6, SPOCK3, SPON1, SPP1, SPRY1, SPRY2, SPRY4, SPSB4, SPTAN1, SPTBN1, SPTLC2, SPTLC3, SQLE, SQSTM1, SRARP, SRGAP3, SRM, SRPK1, SRPRB, SRRM1, SRRM2, SRRT, SRSF1, SRSF2, SRSF5, SRSF7, SRSF8, SSB, SSBP2, SSBP3, SSBP4, SSR1, SSR2, SSR3, SSR4, SSRP1, SSTR2, ST3GAL6, ST6GAL1, ST6GAL2, ST8SIA1, ST8SIA6, STAG2, STIP1, STK35, STMN2, STON2, STOX1, STRA6, STRBP, STT3A, STT3B, STX3, STXBP6, SUCO, SUGT1, SULF1, SULF2, SUMO3, SUN1, SUPT16H, SUPV3L1, SURF4, SUZ12, SVBP, SVEP1, SVIP, SYNCRIP, SYNE2, SYNE4, SYNGR2, SYNJ2, SYT1, SYT10, SYT6, TAGLN, TAGLN2, TAGLN3, TANC1, TANC2, TARS1, TAX1BP1, TAX1BP3, TBL1X, TBL1XR1, TBX3, TBX6, TBXT, TCERG1, TCERG1L, TCF15, TCF4, TCF7L2, TCHP, TCN2, TCOF1, TCTN1, TCTN3, TDG, TEAD1, TENT5C, TES, TEX30, TFAM, TFB1M, TFDP1, TFDP2, TFF3, TFPI, TGFB1, TGFBI, TGIF1, TGOLN2, TGS1, THAP11, THY1, TIAM1, TIMCC, TIMM17A, TIMM50, TIMM8A, TIMP1, TIMP2, TIMP4, TJP2, TLE1, TLE3, TLE5, TLN2, TM7SF2, TM7SF3, TM9SF2, TM9SF3, TMBIM6, TMED10, TMED2, TMED3, TMED4, TMED7, TMED9, TMEFF1, TMEM106C, TMEM108, TMEM123, TMEM132A, TMEM132B, TMEM132C, TMEM135, TMEM141, TMEM144, TMEM150A, TMEM150C, TMEM165, TMEM167A, TMEM181, TMEM185A, TMEM190, TMEM205, TMEM219, TMEM248, TMEM33, TMEM35B, TMEM47, TMEM59, TMEM88, TMEM97, TMOD2, TMOD3, TMPO, TMSB4X, TMT1A, TMTC2, TMTC4, TMX4, TNC, TNFRSF11A, TNFRSF1A, TNFRSF21, TNIK, TNMD, TNNC1, TNNI1, TNNT1, TNRC6B, TNRC6C, TOMM40, TOMM5, TOR1A, TOR1AIP2, TP53I11, TP53I3, TPD52, TPGS2, TPI1, TPM1, TPM2, TPM3, TPM4, TPP1, TPPP3, TPST1, TPT1, TPX2, TRAM1, TRAP1, TRAPPC1, TRIL, TRIM2, TRIM24, TRIM41, TRIM5, TRIM71, TRIOBP, TRMT10C, TRMT5, TRPA1, TRPC6, TSC22D1, TSHZ2, TSLIG3A, TSPAN12, TSPAN13, TSPAN2, TSPAN4, TSPAN5, TSPAN6, TSPAN7, TSR1, TSTD1, TTC29, TTC3, TTC39B, TTLL7, TTN, TTYH1, TTYH3, TUBA1B, TUBA1C, TUBB2A, TUBB3, TUBB4B, TUBB6, TUSC3, TUT4, TWIST1, TWSG1, TXN, TXNDC12, TXNDC5, TXNIP, TXNRD1, TYMS, U2SURP, UACA, UBFD1, UBN1, UBXN1, UCHL1, UCP2, UFM1, UGDH, UGGT1, UGT8, UHRF1, ULBP3, UNC5C, UPP1, UQCRB, URAD, USO1, USP1, USP14, USP22, USP25, USP3, USP54, USP9X, UST, UTP14A, UTP18, UXS1, VAMP5, VAMP8, VANGL1, VASP, VCAN, VDAC1, VDAC3, VEGFA, VEZF1, VGLL4, VIM, VMA21, VPS28, VPS35L, VRK1, VSNL1, VWA2, WASF1, WBP1, WDR1, WDR12, WDR43, WDR74, WDR75, WDR89, WFDC2, WFIKKN1, WLS, WNT3A, WNT5A, WNT5B, WSB1, WSB2, WWC2, WWP1, XBP1, XIAP, XPC, XPO5, XPO7, XRN2, YAP1, YARS1, YIPF2, YIPF5, YIPF6, YKT6, YPEL3, YPEL5, YRDC, YWHAH, YY1, ZBTB16, ZBTB18, ZBTB38, ZDHHC12, ZDHHC18, ZDHHC2, ZDHHC20, ZDHHC9, ZEB1, ZFAND6, ZFP36L1, ZFP36L2, ZFP42, ZFYVE16, ZIC2, ZIC3, ZMAT3, ZMIZ2, ZMPSTE24, ZMYM2, ZMYM4, ZNF219, ZNF280C, ZNF428, ZNF503, ZNF608, ZNF620, ZNF622, ZNF664, ZNF704, ZNRD2, ZWINT, ZYX

Column: 41556_2024_1487_MOESM4_ESM.xlsx-S3_Human_gastruloid_96hrs-gene; 41556_2024_1487_MOESM5_ESM.xlsx-S3_Human_gastruloid_96hrs-gene
Genes (1406): ABCA1, ABCG1, ABHD12, ABHD16A, ABLIM1, ABRACL, ACAA2, ACAT2, ACLY, ACSS3, ACTA2, ACTB, ACTC1, ACTN1, ACTN4, ACTR3, ADA, ADAM12, ADAMTS19, ADAMTS9, ADGRL2, ADGRV1, ADISSP, ADPGK, AFAP1L2, AFF1, AGRN, AGTRAP, AHNAK, AIF1, AIF1L, AKAIN1, AKAP12, AKIRIN1, ALCAM, ALDH1A2, ALKBH7, ALPK2, ALPL, ALYREF, AMOT, AMOTL1, AMOTL2, ANGPT2, ANK3, ANKRD12, ANOS1, ANP32A, ANP32E, ANXA2, AP1M2, AP1S2, AP2S1, APBB2, APCDD1, APELA, APLNR, APLP2, APOA2, APOE, APP, ARF1, ARG2, ARHGAP10, ARHGAP24, ARHGAP28, ARHGAP29, ARHGAP35, ARHGDIA, ARID1A, ARID2, ARID3B, ARID5B, ARL2, ARL2BP, ARL4A, ARL4C, ARL4D, ARL6IP1, ARMH4, ARPC2, ARPC3, ARSL, ART5, ASAH1, ASPH, ASRGL1, ASXL3, ATAD2, ATF7IP2, ATXN7, AURKA, AXIN2, B2M, B4GALT1, B4GALT4, B4GALT5, BAALC, BAMBI, BARD1, BASP1, BAZ1A, BAZ2B, BCAM, BCAP31, BCAT1, BEX1, BGN, BICC1, BICD1, BIRC5, BLTP3B, BMP2, BMP4, BMP5, BMP6, BMP7, BNC2, BOC, BOD1, BOLA3, BRI3, BRI3BP, BRK1, BSCL2, BSG, BST2, BTG2, BUD31, C12orf75, C18orf54, C1GALT1, C1QBP, C1QTNF4, C3orf52, C3orf70, CA4, CACHD1, CADM1, CALD1, CALM1, CALM2, CALR, CALU, CAMTA1, CANX, CAP2, CARHSP1, CASK, CASP6, CBFA2T2, CCT2, CCT3, CCT5, CCT6A, CD151, CD24, CD276, CD2AP, CD302, CD320, CD59, CD63, CD74, CD81, CD9, CD99, CDH1, CDH11, CDH2, CDH3, CDH4, CDH6, CDH7, CDV3, CDX1, CDX2, CELF2, CEMIP2, CEP126, CER1, CERS6, CETN2, CFAP126, CFAP298, CFC1, CGNL1, CHCHD10, CHCHD2, CHIC1, CHID1, CHPF, CHRD, CIB1, CIMAP3, CIRBP, CISD1, CITED1, CITED2, CLCN5, CLDN10, CLDN6, CLDN7, CLIC1, CLIC4, CLPTM1L, CLSPN, CLTC, CLXN, CMTM8, CNKSR3, CNMD, CNN2, CNPY2, CNTFR, CNTNAP2, COL11A1, COL14A1, COL1A1, COL1A2, COL21A1, COL2A1, COL3A1, COL4A1, COL4A2, COL4A5, COL4A6, COL5A2, COL6A1, COL6A2, COL6A3, COLEC12, COMMD6, COPB2, COTL1, COX8A, CPAMD8, CPE, CPNE2, CPNE3, CRABP1, CRABP2, CRACDL, CRB2, CREB3L2, CREG1, CRELD2, CRIP2, CRMP1, CRYM, CSRP2, CST2, CST3, CTBP2, CTNNBIP1, CTPS1, CTSB, CTSC, CTSD, CTSV, CTTNBP2, CTXN1, CXADR, CXCR4, CXXC1, CXXC4, CXXC5, CYB5A, CYB5D1, CYBA, CYCS, CYP1B1, CYP26A1, CYP51A1, CYYR1, DAAM1, DAB1, DACH1, DACT1, DACT3, DAG1, DAND5, DBI, DBN1, DBNDD2, DCTN3, DCX, DCXR, DDAH1, DDIT4L, DDOST, DDR2, DDT, DDX18, DDX21, DDX39A, DDX5, DEK, DESI2, DHCR24, DHRS3, DIPK2A, DKK1, DLC1, DLG1, DLGAP5, DLK1, DLL1, DLL3, DMD, DMKN, DNAI3, DNAJA1, DNAJB11, DNAJC10, DNAJC9, DNALI1, DNMT1, DNMT3B, DOCK11, DOK4, DOK6, DPYSL3, DRAXIN, DSC2, DSG2, DSP, DST, DTYMK, DUSP23, DUSP6, DYNC1LI1, DYNLL1, DYNLT1, DYNLT5, E2F8, EBF2, EBPL, ECE1, ECI2, ECRG4, EDNRA, EEF1E1, EFEMP2, EFHC1, EFHD2, EFNB1, EFNB2, EFNB3, EGFL7, EGFLAM, EIF1AX, EIF3E, EIF4A1, EIF4A2, EIF4G1, EIF4G2, EIF5, EIF5A, EIF5B, ELAPOR2, ELAVL1, EMILIN1, EMP2, EMP3, ENC1, ENO1, ENO2, ENOX2, ENPP1, ENPP2, ENY2, EOGT, EPCAM, EPHA4, EPHB1, EPHB2, EPHX1, ERG28, ERP29, ESRP1, ETFB, ETV4, EVA1B, EVI5, EXT2, EYA1, EZH2, EZR, F11R, F2R, FABP5, FABP7, FADS1, FADS2, FAM107B, FAM110B, FAM111B, FAM114A1, FAM13A, FAM171B, FAM174C, FAM184A, FAM217B, FAM219A, FAM3C, FAM89A, FARP1, FASN, FBLN2, FBN2, FDFT1, FDPS, FDX1, FERMT1, FGF10, FGF17, FGF18, FGF3, FGF8, FGF9, FGFBP3, FGFR1, FGFR2, FHOD3, FILIP1L, FJX1, FKBP11, FKBP14, FKBP1A, FLNA, FLRT2, FLRT3, FN1, FNBP1L, FNDC3A, FNDC3B, FOXA1, FOXA2, FOXB1, FOXC1, FOXC2, FOXD1, FOXD2, FOXH1, FOXJ1, FOXO3, FRAS1, FREM2, FRMD4A, FRMD6, FRZB, FST, FTH1, FTL, FURIN, FXYD5, FXYD6, FZD10, FZD3, FZD7, G3BP1, GABRB2, GAD1, GADD45B, GALNT1, GALNT7, GANAB, GAS1, GASK1B, GATA6, GBX2, GCC2, GCHFR, GCSH, GDF10, GDF11, GDNF, GGH, GJA1, GLI3, GLIPR1, GLO1, GLUL, GMDS, GMNN, GMPR, GMPS, GNAI2, GNAL, GNB1, GNG11, GNG4, GNL3, GOLGA7, GOLM1, GOLM2, GPATCH4, GPC3, GPM6B, GPR143, GPR155, GPRC5C, GPX7, GPX8, GREB1, GREB1L, GREM1, GSE1, GSN, GSPT1, GSTO1, GSTP1, GSTT2B, GTF2A2, GTF3A, GUCY1A1, GXYLT1, GYPC, H2AX, H2AZ2, H3-3B, HACD2, HAND1, HAND2, HAPLN3, HAS2, HDDC2, HDGF, HECTD2, HELLS, HERC2, HERC5, HES1, HES4, HES6, HES7, HEY1, HEY2, HIGD2A, HIPK2, HLA-A, HLA-B, HLA-C, HMMR, HNRNPA2B1, HNRNPA3, HNRNPAB, HNRNPD, HNRNPH3, HNRNPM, HNRNPR, HNRNPU, HOOK1, HOXA1, HOXA10, HOXA3, HOXA7, HOXA9, HOXB1, HOXB2, HOXB3, HOXB4, HOXB8, HOXB9, HOXC10, HOXC4, HOXC6, HOXC8, HOXC9, HOXD1, HRAS, HS6ST2, HSD17B4, HSD17B7, HTRA1, HVCN1, HYOU1, IBTK, ICMT, ID1, ID2, ID3, ID4, IDI1, IER3, IFI16, IFITM2, IFITM3, IFT22, IFT57, IGDCC3, IGF2BP1, IGF2R, IGSF1, IGSF3, IKBIP, IL13RA1, IL17RD, IL18, IL6ST, IQGAP2, IRF2BP2, IRX2, IRX3, ISG15, ISYNA1, ITGB1, ITGB5, ITGB8, ITM2A, ITM2B, ITM2C, ITPR1, ITPR2, JAG1, JAM3, JARID2, JPT1, JUP, KAZN, KCNG1, KDELR1, KDM1A, KDM5B, KDM6B, KDR, KHDRBS3, KIAA1217, KLF3, KMT2A, KRT18, KRT19, KRT8, L1TD1, LAMA5, LAMB1, LAMC1, LAMC2, LAMP1, LAMP5, LAPTM4B, LBH, LDHA, LEF1, LEFTY2, LFNG, LGALS1, LGALS8, LGI1, LGMN, LGR4, LHFPL2, LHFPL6, LIMA1, LIMCH1, LIMD2, LIMS1, LIN28A, LIX1, LMAN1, LMAN2, LMNB1, LMO2, LMO4, LOXL2, LPCAT1, LPCAT2, LPGAT1, LPIN2, LPP, LRAT, LRATD2, LRCH1, LRIG1, LRIG3, LRP1B, LRP8, LRPAP1, LRRC8A, LRRFIP1, LRRIQ1, LRRN3, LSAMP, LSR, LTBP1, LTBP4, LUM, LY6G6D, LYPD6, LYPD6B, LYSMD2, MACROH2A2, MAD2L1, MAFG, MAGED1, MAGED2, MAGI1, MAL2, MAN2A1, MANF, MAP1B, MAP4K4, MAP7, MAPK10, MARCKS, MARVELD2, MCFD2, MCM10, MCM4, MCM7, MCOLN3, MDFI, MDK, MECOM, MEIS1, MEIS2, MEIS3, MEOX1, MEOX2, MESD, MESP2, MEST, MFAP2, MFGE8, MGAT5, MGLL, MGST1, MGST2, MGST3, MIF, MIMS2, MLEC, MLF1, MLLT11, MLLT3, MLXIP, MME, MMP15, MMP16, MMP2, MNX1, MOB3B, MOK, MORN2, MPC2, MPZL1, MRC2, MRPL15, MRPL17, MRPL3, MRPS6, MSGN1, MSI2, MSMO1, MSN, MSRB2, MSX1, MSX2, MT1X, MTDH, MTHFD2, MTIF3, MTPN, MTSS1, MXD4, MXRA5, MXRA8, MYC, MYCN, MYDGF, MYL12A, MYL9, MYO10, MYO6, MYOF, N4BP2, NAA30, NAALAD2, NAE1, NAP1L1, NAV1, NAV2, NAXE, NCAM1, NCAPG, NDFIP2, NDNF, NDUFB2, NEBL, NECTIN2, NEDD9, NEFL, NEFM, NELL2, NES, NETO2, NEXN, NHERF1, NICOL1, NID1, NID2, NIN, NKD1, NKX1-2, NLGN4X, NLN, NLRP2, NME1, NME2, NMU, NNAT, NNT, NOG, NOP53, NOP56, NOTCH1, NOTO, NPC2, NPM1, NPM3, NPNT, NPTX2, NQO1, NR2F1, NR2F2, NR2F6, NR6A1, NRARP, NRBP1, NRCAM, NREP, NRIP1, NRP1, NRP2, NRXN3, NTM, NTS, NUCB2, NUCKS1, NUCLEOLIN, NUDC, NUDT15, NUDT16, NUDT16L1, NUDT4, NUDT9, NUTF2, NXPH2, OAT, OAZ1, OCIAD2, ODC1, OGA, OLFM3, OLFML3, ORC6, P4HB, PA2G4, PABPC1, PAICS, PALLD, PAM, PAPPA, PARP1, PAWR, PAX2, PAX3, PAX8, PBX1, PBX3, PCDH17, PCDH19, PCDH7, PCDH8, PCDH9, PCGF5, PCLAF, PCOLCE, PCP4, PCSK5, PCSK9, PCYOX1, PDCD5, PDE10A, PDE3A, PDE3B, PDE4DIP, PDGFRA, PDHA1, PDIA3, PDIA4, PDIA6, PDLIM1, PDLIM5, PDPN, PDYN, PDZRN3, PEG10, PERP, PFDN5, PFN2, PGAM1, PGK1, PGM1, PGP, PGRMC1, PGRMC2, PHGDH, PHLDA1, PHLDA2, PHLPP1, PIK3R1, PIMREG, PIP4K2A, PIR, PKIB, PKIG, PKM, PKP2, PLA2G12A, PLAGL1, PLAGL2, PLAT, PLBD1, PLCG2, PLCH1, PLD3, PLOD2, PLP1, PLPP3, PLSCR5, PLTP, PLXDC2, PLXNA2, PLXND1, PMEL, PMP22, PNRC1, PODXL, POLR3K, PON2, POU2F1, PPA1, PPAT, PPDPF, PPIB, PPIF, PPM1G, PPM1H, PPM1K, PPP1CA, PPP1R14B, PPP1R14C, PPP1R1A, PPP1R9A, PPP2R5C, PPP3CA, PPT1, PRCP, PRDX1, PRDX3, PRDX4, PRDX6, PRELID1, PREX1, PRICKLE1, PRICKLE2, PRL, PRMT1, PROM1, PROX1, PRRX1, PRRX2, PRSS2, PRSS23, PRSS8, PRTG, PRXL2A, PSAT1, PSIP1, PSMA7, PSMB1, PSMB5, PSMD7, PSME1, PSME2, PSTPIP1, PTBP1, PTCH1, PTGES3, PTK7, PTN, PTP4A2, PTPDC1, PTPN12, PTPN13, PTPN14, PTPRD, PTPRG, PTPRM, PTPRZ1, PXDN, PYURF, QSOX1, RAB13, RAB30, RAB3B, RAB3IP, RALGPS2, RAN, RANBP1, RAP2B, RAPGEF2, RARG, RARRES2, RASSF9, RBFOX1, RBFOX2, RBM20, RBM3, RBP1, RCAN3, RCN1, RCN2, RDH10, RELL1, RELN, RERE, RESF1, RETREG1, REXO2, RGS13, RGS4, RGS5, RHOB, RHOBTB3, RHOC, RIPPLY1, RIPPLY2, RNASE1, RNASEK, RND3, RNF24, ROCK2, RRBP1, RRM1, RRM2, RRP1B, RRS1, RSPO3, RTN3, RTN4, RUNX1T1, RUVBL1, S1PR3, SACS, SALL1, SALL2, SALL3, SALL4, SAMD3, SAT1, SATB1, SCAPER, SCD, SCD5, SCG3, SCG5, SCML2, SCRN1, SCX, SDC1, SDC2, SDCBP, SDF2L1, SDF4, SEC22B, SELENBP1, SELENOP, SELENOW, SEMA3A, SEMA3C, SEMA3D, SEMA3E, SEMA4D, SEMA5A, SEMA5B, SEMA6A, SEPTIN11, SEPTIN6, SEPTIN7, SEPTIN9, SERBP1, SERINC3, SERINC5, SERPINE2, SERPINF1, SERPINH1, SESN3, SET, SEZ6L, SFN, SFRP1, SFRP2, SH2B3, SH3BP5, SH3D19, SH3KBP1, SH3PXD2A, SHISA2, SHROOM3, SHTN1, SINHCAF, SIPA1L2, SIRAL2, SIVA1, SIX1, SKA1, SKAP1, SKAP2, SKIDA1, SKIL, SLAIN1, SLC15A3, SLC16A1, SLC16A2, SLC1A5, SLC20A1, SLC20A2, SLC25A24, SLC29A1, SLC2A1, SLC2A3, SLC35F5, SLC38A6, SLC39A8, SLC3A2, SLC5A3, SLC7A11, SLC7A8, SLC8A1, SLC8A3, SLIRP, SLIT2, SLIT3, SLK, SNAI2, SNRNP25, SNRNP40, SNRPA1, SNRPB, SNRPD1, SNRPF, SNRPG, SNRPN, SOD1, SORBS2, SORD, SORL1, SOX11, SOX13, SOX2, SOX4, SOX6, SOX9, SP5, SP8, SPAG1, SPARC, SPARCL1, SPART, SPATA17, SPATS2L, SPINT1, SPINT2, SPMIP6, SPOCK3, SPON1, SPOPL, SPP1, SPPL3, SPRY1, SPRY2, SPRY4, SPTBN1, SQLE, SQSTM1, SRM, SRP9, SRRM1, SRSF2, SRSF7, SSBP2, SSBP4, SSR1, SSR2, SSR4, SSTR2, ST14, ST6GAL2, ST6GALNAC5, ST8SIA1, ST8SIA6, STAG2, STC1, STIP1, STMN2, STOX1, STRA6, STRBP, STT3A, STT3B, STX3, SUCO, SUMO3, SUPT16H, SURF4, SVEP1, SYNE2, SYPL1, SYT10, SYT6, TAC3, TAF15, TAGLN, TAGLN2, TANC2, TBC1D4, TBL1XR1, TBX6, TBXT, TCEAL9, TCERG1L, TCF15, TCF4, TCF7L2, TCHP, TCN2, TCP1, TDG, TENM1, TENT5C, TES, TESC, TFAM, TFF3, TFPI, TGFA, TGFB1, TGFBI, THOC7, THY1, TIAM1, TIMCC, TIMM50, TIMP3, TIMP4, TJP2, TLE1, TLE3, TLE4, TLE5, TLN2, TM7SF2, TMBIM6, TMED10, TMED3, TMED4, TMED9, TMEFF1, TMEM100, TMEM106C, TMEM108, TMEM123, TMEM132B, TMEM132C, TMEM141, TMEM147, TMEM150C, TMEM190, TMEM47, TMEM88, TMOD2, TMOD3, TMSB10, TMSB4X, TMT1A, TNC, TNFRSF11A, TNFRSF11B, TNFRSF21, TNIK, TNNI1, TNNT1, TNNT2, TOMM40, TOR1AIP2, TOX3, TP53I11, TP53I3, TP53INP1, TPI1, TPM1, TPM3, TPM4, TPP2, TPPP3, TPT1, TRAF5, TRIL, TRIM2, TRIM24, TRIM71, TRIOBP, TRMT5, TRPA1, TRPS1, TSC22D1, TSHZ2, TSLIG3A, TSPAN13, TSPAN18, TSPAN3, TSPAN5, TSPAN7, TSTD1, TTC3, TTC39B, TTN, TTYH1, TUBA1A, TUBA1B, TUBA1C, TUBB2B, TUBB3, TUBB4B, TUBB6, TUSC3, TUT4, TWIST1, TWSG1, TXNDC12, TXNDC5, TXNIP, TXNRD1, UBA2, UCHL1, UCP2, UGT8, ULBP3, UNC5C, UNCX, UPP1, URAD, USP1, USP3, UST, UXS1, VAMP5, VAMP8, VBP1, VCAN, VDAC1, VEGFA, VIM, VPS28, VWA2, WASF1, WDR43, WFDC2, WLS, WNT3A, WNT5A, WNT5B, WSB1, WWC2, WWP1, WWTR1, XIAP, XKR4, XRCC5, YARS1, YPEL5, YWHAB, YWHAG, YWHAQ, YWHAZ, ZBTB16, ZBTB18, ZBTB38, ZCRB1, ZDHHC12, ZDHHC13, ZDHHC18, ZFP36L1, ZFP36L2, ZFP42, ZIC2, ZIC3, ZMPSTE24, ZNF503, ZNF608, ZNF664, ZNF704, ZWINT
